Paper: PMC3285204
Source: Rummagene, which extracts columns of genes from supplementary tables. Genes are given as human symbols even where the study used another organism, and not in the table's order.

Column: pone.0032091.s002.xls-Sheet1-343_Genes_from_Zhang_et_al
Caption: SLEP searches were identical to those used previously [29]. In some cases (40 genes, **Table S2**)  (XLS)  Click here for additional data file
Genes (331): CLPX, BTC, CENPM, URGCP, DCLRE1A, CDC73, PAQR4, WDR86, TRRAP, ZBTB20, ZNF273, PKP1, RNF103, SNRPB2, NAE1, SEC13, GPR135, CTDP1, NXPE4, CDK6, DCAF13, MAP3K11, RETN, MAGEA12, ACSF3, SUN5, KMT5B, PUM3, MTARC2, ASB5, FOXA3, OR1E1, GFAP, BLNK, FHIT, FBXW11, CARD11, CBLN1, DGKQ, DMAP1, FKBP11, FUCA1, ZNF91, HIF1AN, CCDC81, MRTFA, OPN1LW, ZSWIM3, TWIST2, UBA3, CNNM4, PAPOLB, CDK3, RRBP1, MAP3K2, RNPC3, EPAS1, MYL5, SERPINA12, GRIA2, CMTM7, SPRR1B, BOLA3, COX7B, CX3CL1, PKLR, LILRB1, GRM5, RABL6, P2RY10, SCARA3, TMEM130, OPN5, FBXL3, PFKP, NFE2, INPP5D, ANTXR1, CRYGD, FOXF1, STX4, MMP3, GPR45, NYX, RANBP6, FBXO16, TCTA, SYCP2, LHX1, TBCB, PTTG2, JAZF1, SLC3A1, POP1, BRWD1, PHF23, PIAS1, PIK3R5, LIMK1, GPR137, RABGEF1, ITGA2B, CWC15, SELENOO, RRH, FOXL1, ZNF358, GPR78, DHFR, NOB1, TSHB, DDX56, PPP1R2C, UNC119, BTNL2, ASCC3, SLC32A1, PARD6A, SOCS4, ABCC3, PLEKHJ1, RNF34, ARFIP2, SPR, WBP11, FUT5, CNOT2, PEG3, ADGRA2, FGF19, INTS4, C6orf89, EDRF1, MED10, WNT2, EXOSC4, SEC16B, RAB20, DNAI7, PDGFC, KPNA4, ADGRB3, GPR158, AIRIM, PEA15, MTREX, VPS4A, NPC1L1, NUCLEOLIN, OXNAD1, LYPD5, RING1, SLC39A12, USP1, PNRC2, OR2W1, MAPK8, CES1, HNRNPR, DUSP8, SART3, SRPRB, TXLNG, HOMER3, PRKCI, GIPC2, KCNJ1, DENND2D, MRGPRE, MPG, CADM4, MPND, SLC25A27, NHP2, DDB1, GJB7, MT3, FFAR1, CSNK1E, POLR2B, PANK2, HAPSTR1, RPS4X, PRSS38, SCAMP2, CHID1, CCT5, ZMAT3, FBXO45, CCDC87, TNK2, FOCAD, ADGRE2, UBQLN4, KCNV1, GMNN, CFAP65, CARD9, DOK5, COPS2, FZD10, LHCGR, PTGR3, GMFG, NMNAT1, MARCHF4, CKLF, PDE1B, KCNT2, ICAM5, LBX1, PTK2, TH, IFNK, KCNG2, IRF4, SERPINC1, MRPL18, CLCN6, UBAP2, BDP1, CSNK2A1, DHX29, RBM43, SLAMF7, CAD, DDX3X, NR0B2, GRPR, HEATR5B, SLC22A8, CSE1L, BMP4, MYOC, H1-5, UBE2B, CIDEC, BSCL2, BRCA2, GLMP, TBC1D9, SLC24A3, NR3C2, EMC8, SCHIP1, LIPG, CSNK1A1, FGF10, JUND, ATF6, ZNF211, BTN2A2, SLC34A3, CDK9, RBX1, SUCNR1, SLC8A2, RCC2, GPR17, COLGALT2, PTGER3, SFN, GPR37L1, B4GALT2, MED30, RBL1, CDK11B, NUFIP2, EEIG1, RXFP4, RCVRN, HGFAC, ANKLE1, SLC7A13, NTMT2, EMP2, ZNF75D, GUCY2C, OPN1MW, ZMYM3, CCM2L, RRP12, MAP7D1, ABL1, MAPRE2, HAS3, ADGRL1, TPO, NAGLU, BCR, SSBP1, INTS2, HCFC1, ENY2, PRPF4, POLR3F, PPM1B, NOL6, TRIM59, MT2A, BEST1, MSRB2, YTHDC1, CEACAM21, CEMIP2, MTOR, NUP88, IKBKB, MFNG, SH3GL2, UNC45B, LOXL3, PHEX, NEIL1, PWP2, LYG1, PSMD13, TRPM4, COPE, OR51B2, ENG, PRR14L, SF1, ACTL6A, MAD2L1, TREM2, LSM7, KRR1, MEPCE, RAB3A, BTNL8

Column: pone.0032091.s002.xls-Sheet1-40_Clock_Modulator_Aliases
Caption: SLEP searches were identical to those used previously [29]. In some cases (40 genes, **Table S2**)  (XLS)  Click here for additional data file
Genes (38): HAPSTR1, CMTM7, ZNF75D, NOB1, PEF1, MECR, CWC15, MED30, YTHDC1, UNC45B, PWP2, KRR1, EEIG1, BEST1, ZMYM3, CADM4, FFAR1, UBA3, STX4, NHP2, SEC16B, CFI, NAE1, BRWD1, KCNT2, RCC2, SEC13, RCVRN, RXFP4, C16orf82, RNPC3, GPHRA, ENY2, RAP1GAP, TUBA1B, CDC73, SERINC1, TCF3

Column: pone.0032091.s002.xls-Sheet1-450_Non-Rhythmic_Genes_Randomly_Selected
Caption: SLEP searches were identical to those used previously [29]. In some cases (40 genes, **Table S2**)  (XLS)  Click here for additional data file
Genes (434): OR3A3, USP13, AGTR1, DDX43, OXTR, TAF11, CCL18, ZNF212, ZNF318, TPD52, MYO18A, PANX1, H3C4, AMMECR1, TFAP4, KTN1, MSRA, RANBP17, POLG2, MEF2C, COLEC10, SYT5, UGT1A10, ITIH4, ATP5F1B, SLAMF8, VPREB3, DPH1, SYCP1, KPNA6, TNNI3K, INSL6, KCTD3, GDI2, TBCE, OPRM1, LLGL2, SIRT1, KAT6B, OR10H2, NPC1L1, MICA, MPO, RPL11, PEMT, PCBP1, MAGEA9, EVC, ESR2, PRDM11, TSKS, GPT, PRKG2, PVALB, LHX6, NXF3, FZD9, UBE2S, CCRL2, COL9A3, OR1A1, ROBO1, LCE2B, HSD17B6, NRL, ATP12A, TRIP10, HTN1, MEIS2, HOXA4, HLA-B, CDX4, MYH11, FAM117A, NMU, NCR1, PPEF2, SNX3, DMTF1, MSC, CPB2, PNPLA6, PI15, P2RX1, AMY1A, KIF3A, PLAAT1, ORC3, PPP2CB, SIGIRR, CDC37, KYNU, TFAP2B, SORBS3, OR52A1, PTPRA, SPI1, PTPRC, PSMC4, CCR4, UPF3B, EIF2S2, MMP28, GK, NAALADL1, PHC1, GRIA1, DICER1, TACR2, RFPL3, PRDM4, KLK5, COL8A1, AKR1A1, IMPG2, CYP3A7, SRCAP, GNAL, ZP3, DAZ1, CPS1, LAG3, AMELX, ENTPD2, HOXD12, MCHR1, H2AC11, RPL39, PILRB, GDF1, CHRNA6, ELOVL4, CYP11A1, CDX2, CXCL10, RNASEH2A, KCNJ1, TPX2, SFN, CCHCR1, LCP2, OR2F1, HLA-DQA1, CLSPN, SMUG1, CDK6, CHRM5, PLS1, ASCL3, NOMO2, RASSF3, OR7C2, HOXC8, GJB3, HAX1, EDA, GRM8, ME1, SH2D1A, IMPDH1, PDK2, HBS1L, ZNF593, SPANXA1, CDC42BPB, GAB2, MS4A3, GPS1, CYB5R2, TNFRSF9, NAT1, AKAP10, MYBPC2, ZNF7, NPR2, CYP2C9, CST8, PLEK2, SH3BGRL3, SHBG, LILRB1, PTGFR, CASP4, ZNF215, TNFSF9, HRH4, SERPINA1, CPA1, DDX24, MAP3K5, VSIG4, PAK4, FCN1, PABPC3, CA11, MTNR1A, CABP1, SCP2, MOGS, GOSR2, ZNF254, KCNJ16, KCNJ15, PIGL, AIF1, ZNF544, SPACA1, S100A2, FKBP6, TRIM16, ZNF45, HMGA1, IL22RA1, PROZ, GAGE2A, MMP9, H1-1, NAA10, ENOSF1, ZMAT3, VCX, SLC27A5, ZNF141, TSPYL2, OAS1, TREM2, DPYSL4, TNFSF13, PZP, RGS6, TAC3, KCNC4, ACACB, CXCR6, ZNF304, KLK7, OR11A1, ITIH3, CASR, DSPP, SCNN1B, CSH2, TPST2, FGF20, BMP15, C4BPB, CSH1, ABCB8, C5AR1, CAPZA1, DKK2, TRIP11, MAPRE3, CBX3, FAM53C, ICA1, RNF6, SLC14A2, ITGAE, LYPD3, NFATC4, CCNE2, POU2F3, PCDH1, HS3ST3B1, EDN2, OR10H1, ADH5, NDUFC1, ZNF580, GTF2E1, ACADL, CAPN11, ZFX, SLC19A3, PDC, HOXA3, KLF8, TMED1, NR2E3, CCL2, PTPN18, POP7, ZBTB18, MLN, AMPH, MSH2, CCL23, PHOX2B, PRKD1, USH1C, GTF2E2, GOLGA2, SSR1, DDX1, MPI, BTN3A3, HRG, FLRT1, SLC26A6, TNFRSF14, BEX3, HLA-E, CYP4F3, CACNG5, GKN1, ALOX12, SPG7, CDK10, NUP153, ITGA3, TIMM23, HTR7, EDN3, TTK, OR3A2, EIF2S3, SPO11, CXCR2, PRIM1, UTS2, MAK, ACOT9, NOX5, LAIR2, DDR2, PGD, SREBF1, CDC40, ZNF638, LRCH4, BTC, TMEM50A, SCGB2A2, CST6, KRT31, MBD3, NR3C2, RCE1, STK39, GOLGA3, GNL1, GTPBP6, CHEK1, ZNF143, GLT8D1, PNMA3, NUSAP1, UQCR10, CYP3A4, GNG4, SHMT2, RNMT, TPO, GABPB2, CDS1, DEFB126, SCGB2A1, CLDN8, ATP5ME, RBMY1A1, MAGEA12, LY6D, GTF2A1, GYPA, AKR7A2, EPHA2, PLSCR1, NELFA, RBMS1, SLC2A6, SELENOW, LUC7L3, FXYD2, TXN, PIK3C2B, B4GALT3, TSPAN3, GPX4, GP9, PLAG1, TMED2, HOXD10, RPS11, BDH2, TREM1, HEBP2, FCGBP, TIMM22, SLITRK2, IDH3B, PHF11, ACAA1, KLRC1, CAST, CHST12, SPAG4, RALB, ATM, CBLC, MKNK1, HSP90AB1, PTPRR, DCT, CDK3, PFN1, CEP83, CSTA, HSPBP1, MS4A6A, MT2A, IL21R, PTPRJ, C8A, MORC1, APOL6, PRDM12, ZMYM5, FCMR, GYPB, BCAT2, BACE2, VPS26A, LRRC32, PSG7, GCNT4, RHOH, TXK, CAPZB, B4GALT7, CSPG4, HK3, GRIK2, MTMR7
